Gene lists read by software from the paper's tables and supplementary files (Rummagene). Names were converted to human gene symbols, whatever the organism studied; row order is not kept.

Genes (5): P2RY12, RUNX1, PTPRC, CX3CR1, SPI1
Column: main.nxml--Abbreviation
Caption: Microglia identity can be defined with the following selective markers (**Table 3**)  Overview microglia markerCD45CX3CR1IBA1/AIF1P2Y12PU.1RUNX1

Paper: PMC9678782
